Gene lists read by software from the paper's tables and supplementary files (Rummagene). Names were converted to human gene symbols, whatever the organism studied; row order is not kept.

Genes (24): ABCC5, ADCY1, CD1B, CD247, CERS1, CERS6, DYNC1LI1, EMILIN3, KDSR, KLK3, MIF, OLFM1, PNRC1, PPP1R7, PRTG, SEMA6D, SKA3, SLC25A23, STX17, SYT1, TMEM47, TTPAL, USP49, VSX2
Column: 12951_2021_Article_890.nxml--miRNA
Caption: miRNA databases were analyzed by miRNA analysis (Fig.5). Using miRNA analysis, we found that **1**  List of predicted target mRNAs by analysis of miRNAs in EVs derived from the co-culture media (AD-H:AD, BM-H:BM, TM-H:TM)Symbol(a) Predicted target genes on the increased expression of miRNA under three conditions (AD-H:AD, BM-H:BM, TM-H:TM)miR-3960Pcdha2CERS1EGRMIF(b) Predicted target genes on the increased expression of miRNA under two conditions (BM-H:BM, TM-H:TM)miR-5787PPP1R7VSX2SMAD2, SMAD3SYT1(c) Predicted target genes on the increased expression of miRNA on BM-H:BMmiR-638SLC25A23Cela3bKDSREMILIN3(d) Predicted target genes for miRNa with increased expression on BM-H:BM,TM-H:TM and miRNA with decreased on AD-H:ADMmiR-320ePNRC1SKA3TMEM47SEMA6DmiR-8075ADCY1CD1BOLFM1PRTGmiR-6732-5pSTX17KLK3DYNC1LI1ABCC5miR-2115-5pUSP49TTPALCERS6CD247

Paper: PMC8139033
